Gene lists read by software from the paper's tables and supplementary files (Rummagene). Names were converted to human gene symbols, whatever the organism studied; row order is not kept.

Genes (32): AGPAT2 DUOX1 ADI1 ARHGEF6 CTBP2 FMO5 SYNJ1 MYH9 ME2 PIAS4 REPS2 CYB5A GLDC ANO7 RHBDF2 GRHPR CDKN2B DCXR DECR1 NADSYN1 CHPT1 MAT2B BMPR2 SRM TMSB4X NRP1 BAIAP2 ALDH1A2 ACADSB LDAH LAMA3 ESM1
Column: v1.xml-TABLE_II-Gene

Genes (26): DUOX1 DUOXA1 CPVL EDARADD F10 KCNQ2 HCAR1 TUBB2B MYBPC1 PCBP3 RAPGEF1 KCNA3 CLEC4F GLDC ADRA2C NPR3 MB ABCC11 MMP11 PGC UPK3B UPK1A ZYG11A OAS2 LDAH ABLIM1
Column: v1.xml-TABLE_III-Gene_symbol

Paper: PMC9015679
